Paper: PMC10864579
Source: Rummagene, which extracts columns of genes from supplementary tables. Genes are given as human symbols even where the study used another organism, and not in the table's order.

Column: fonc-14-1308916.nxml-Table_1-Gene
Genes (7): DAXX CDKN2B MTAP TP53 PTCH1 CDKN2A TERT
